Source: Rummagene, which extracts columns of genes from supplementary tables. Genes are given as human symbols even where the study used another organism, and not in the table's order.

Genes (7): GAP43, GAPDH, IL10, IL6, MAP2, NCAM1, NEFL
Column: fnins-14-586452.nxml--Genes
Caption: (Roche) with SYBR Green PCR Mix (Toyobo). GAPDH was used as an internal reference. **Table 1**  Primer sequences in this studyTuj1GAP-43SNP-25NCAMNF-LMAP2IL-10IL-1βTGF-β1IL-6SynaptophysinGABAR1GAPDH

Paper: PMC7717954
